Paper: PMC12405853 (part 1 of 3)
Source: Rummagene, which extracts columns of genes from supplementary tables. Genes are given as human symbols even where the study used another organism, and not in the table's order.

Column: bcd-24-0327_supplementary_table_1_suppst1.xlsx-Splicing-name
Genes (579): ABCD4, ABI1, ACBD5, ACTG1, ACTL6A, ADAM28, ADD3, ADGRE2, ADNP, AFF4, AKAP8L, AKIRIN2, AMPD2, AMZ2, ANKRD36, ANKRD42, AOAH, AP2B1, AP5M1, APOBEC3G, APOL6, ARF1, ARGLU1, ARHGAP17, ARHGAP25, ARHGEF11, ARL4A, ARL6IP4, ARL6IP5, ARPC1A, ARPC1B, ARPP19, ASB8, ATF2, ATF7, ATG13, ATG16L1, ATG16L2, ATG4D, ATG9A, ATP2C1, ATP5F1B, ATP5MK, ATP6V0A1, ATP6V0B, ATP6V1F, ATXN3, AUP1, AZIN1, B4GALT7, BAG6, BAP1, BBS2, BCL3, BCR, BIRC5, BLMH, BLOC1S6, BLTP2, BRWD3, BSG, BTN2A2, C18orf32, C5orf15, C9orf85, CALM2, CAST, CCNB1IP1, CCND3, CCNI, CCNY, CCT3, CCT7, CD164, CD4, CD44, CD47, CD68, CD69, CD83, CDC25B, CDK4, CDK5RAP2, CEP192, CHCHD2, CHD3, CHD4, CHD9, CHKB, CHMP2B, CHST2, CHTF8, CIZ1, CLEC2B, CLN6, CLPB, CLTC, CNIH1, CNOT1, CNOT10, CNOT2, CNOT8, CNP, COQ8A, CORO1B, CORO7, COX7B, CPNE1, CPNE2, CPNE3, CPSF1, CPT1A, CSDE1, CTDNEP1, CTNND1, CUL3, CWF19L1, CYCS, DAPK1, DAXX, DBI, DCAF8, DDX19B, DDX21, DDX39B, DDX5, DENND2C, DENND6B, DHRS1, DHX16, DHX30, DIDO1, DIS3L, DKC1, DMAP1, DMTF1, DPAGT1, DPY19L4, DXO, ECD, ECH1, EEF1A1, EEF1D, EHMT1, EIF2A, EIF2B3, EIF2S3, EIF3A, EIF4A1, EIF4A2, EIF4EBP2, EIF4G1, EIF4G2, EIF4H, EIF5, ELAVL1, ELOC, EP300, ERF, ESS2, EVI2B, EWSR1, EYA3, FAH, FAM120A, FAM76B, FASTKD3, FBXO7, FEM1C, FES, FIP1L1, FKBP1A, FKBP8, FLNA, FLOT1, FLOT2, FUBP1, FXR1, FYB1, FZR1, G3BP1, GALK2, GANAB, GAPVD1, GFPT1, GGCT, GIMAP6, GIT2, GLE1, GLTP, GOLGA2, GOLGA4, GOLGB1, GORASP2, GOT2, GPR75-ASB3, GRIPAP1, GRN, GSN, GTF2I, GUK1, HAUS7, HAX1, HDAC10, HECTD1, HEXIM1, HIPK1, HMGA1, HMOX1, HNRNPUL1, HPS5, HSP90AB1, HSPA4, HSPA8, HYOU1, IDH2, IFI30, IL13RA1, IL6R, IMMP1L, IMP4, IPO8, IQGAP1, ITGA5, ITGAM, ITGB2, ITM2A, ITSN2, JADE1, KANSL3, KCNN4, KCTD20, KDM5B, KIAA0232, KIAA1191, KIF22, KIF5B, KLF10, KLF2, KLF6, KPNA1, KRT18, LAMP2, LANCL1, LAP3, LARP4B, LCOR, LETMD1, LILRB2, LPCAT1, LRRC37B, LRRC41, LSM14A, LST1, LY6E, LY75, MACO1, MAFB, MAP4, MAP4K4, MATK, MATR3, MAX, MAZ, MBNL1, MCUB, MDK, MED1, MED12, MED15, MED21, MEF2D, MEIS1, MGA, MIIP, MKRN2, MLC1, MLLT11, MMRN1, MOB3A, MRPL24, MRPS23, MRPS25, MRPS35, MS4A6A, MSRB3, MSTO1, MTREX, MTRR, MTX2, MYB, MYBBP1A, MYD88, NAA30, NAA40, NADK, NADK2, NAMPT, NBN, NCBP1, NCKAP1L, NCOA4, NCOA6, NCOA7, NDUFA10, NDUFB9, NEMP1, NFU1, NIPBL, NMT1, NOD1, NOLC1, NRDC, NRF1, NUDT2, NUFIP2, NUMA1, NUP188, NUP214, NUP50, NUP54, NUSAP1, OAT, OGA, OGFOD2, OGFRL1, OLA1, ORAI3, P4HB, P4HTM, PACC1, PARP1, PATL1, PCBP2, PCGF3, PCM1, PCMT1, PCNX4, PDCD7, PDXDC1, PELI3, PEX1, PEX2, PEX6, PHB1, PHC1, PHF20L1, PHF3, PHKB, PICALM, PIGF, PILRB, PITRM1, PKD1, PLAGL1, PLAGL2, PLEKHA3, PLEKHM2, PLXNB2, POLB, POP4, PPFIA1, PPHLN1, PPM1F, PPM1G, PPM1M, PPP1CC, PPP1R15B, PPP2CA, PPP2R1A, PPP6R2, PRDX1, PRKACB, PRKDC, PRMT2, PRORP, PRPF8, PRPS1, PRR13, PSAP, PSEN1, PSIP1, PSMA4, PSMD2, PSMF1, PTBP1, PTGES3, PTMA, PTPN6, PTPRC, PUM1, PUS1, PXK, PYGL, QSOX1, RAB1B, RAB29, RAB8B, RABGGTB, RALGDS, RARA, RBBP4, RBM10, RBM4B, RBMX, RCC2, RELT, REPIN1, RESF1, REX1BD, REXO4, RFNG, RFX2, RGL2, RHEX, RLIM, RMP64, RNF167, RNF216, RNH1, RPL10A, RPL12, RPL13A, RPN2, RPS2, RPS6KA4, RPS6KC1, RUNX1, SASH3, SAT1, SBNO1, SDCBP, SDCCAG8, SDR39U1, SEC24C, SEC31A, SECISBP2L, SELENON, SERPINA1, SERPINB1, SFPQ, SFXN3, SGTA, SH2B1, SH3YL1, SHC1, SHOC2, SHTN1, SINHCAF, SLC25A22, SLC25A3, SLC25A30, SLC29A1, SLC35B2, SLC35E2B, SLC38A2, SLC39A9, SLC44A2, SLC6A6, SLTM, SMARCD3, SMARCE1, SMC1A, SMC4, SMPD3, SMYD3, SNX20, SOCS2, SP2, SPTLC2, SQSTM1, SREBF2, SRP9, SRRM2, SSB, SSBP3, STARD3, STAT5A, STING1, STIP1, STK26, STOM, STRBP, STX5, SULT1A4, SUN2, SUPT16H, SUPT5H, SYTL3, TAOK3, TBC1D10B, TBC1D10C, TCEA2, TCP1, TFDP2, TFRC, THEMIS2, THUMPD3, TIMELESS, TIMM50, TJAP1, TJP2, TLN1, TM7SF3, TMBIM1, TMCO1, TMEM175, TMEM59, TNIP1, TNPO1, TOE1, TOR1AIP1, TRAM1, TRAPPC4, TRIM14, TRMU, TRPM7, TSC22D4, TSLIG3C, TSPAN32, TTC13, TUBB, TYMP, UAP1, UBA3, UBAC2, UBAP1, UBE2N, UBE4B, UBXN1, UBXN11, UFD1, UIMC1, UNC50, UQCRB, USP10, USP19, UTY, VAV1, VAV2, VCP, VDAC1, VDAC3, VEZF1, VEZT, VMA12, VMP1, VPS18, VPS26C, VPS28, VPS35L, WARS1, WBP2, WDR11, WDR3, WDR6, WDR82, WHAMM, WNK1, XPO7, YTHDF1, YWHAZ, YY1, ZBED11, ZC3H11A, ZCCHC9, ZDHHC12, ZDHHC4, ZDHHC5, ZFAND2B, ZFC3H1, ZFYVE19, ZKSCAN3, ZNF136, ZNF138, ZNF317, ZNF503, ZNF692, ZSCAN25

Column: bcd-24-0327_supplementary_table_3_suppst3.xlsx-RUNX1A_rep1-Nearest_Ensembl
Genes (121): ACAA1, ADK, AGL, AKAP6, AKAP8L, ANGPTL4, ANHX, ANKRD13D, ANKRD52, API5, ARHGAP24, ARHGAP39, ARMC2, ASNS, BAG2, CA7, CACNG2, CACTIN, CAMSAP1, CHAC1, CPAMD8, CRY1, CWH43, DCAF12L1, DCUN1D4, DNAH10, DUX4, EEF1A1, ELP6, EMB, EMILIN2, EPHA6, F11, FAM86B2, FANK1, FRG2, FRG2B, GALR1, GCA, GK5, GOLGA7, GPATCH1, GPR65, GZMB, HBB, HENMT1, IBA57, IL17D, KCNK9, KIAA0825, KIAA1586, KRI1, KYAT3, LAP3, LCA5, LCN8, LIN7C, LNPK, LRPAP1, LSM4, LUC7L2, MAN2C1, MED4, MMEL1, MRS2, NFKB2, NKAIN1, NSFL1C, OPA3, OR4C46, PABPC3, PCBD2, PCBP3, PHPT1, PIEZO1, PLEC, POLR3B, POTEA, PRDM1, PRMT6, PROS1, PTPN6, QARS1, QPCTL, RCOR3, RGPD2, RITA1, RNFT1, RPEL1, RPS6KA2, RUMY3, RUNX1, SCAF11, SCCPDH, SERF2, SERPINB5, SFXN5, SHKBP1, SLC17A7, SLC25A16, SLC33A2, SPRY3, SYNJ2, TBC1D5, THAP1, THUMPD3, TMBIM4, TMEM242, TMEM39B, TRAF3IP3, TSPAN4, TTC33, TTC34, UFL1, UNK, UTRN, VPS29, ZNF292, ZNF529, ZNF565, ZSCAN5A

Column: bcd-24-0327_supplementary_table_3_suppst3.xlsx-RUNX1A_rep1-Gene_Name
Genes (121): ACAA1, ADK, AGL, AKAP6, AKAP8L, ANGPTL4, ANHX, ANKRD13D, ANKRD52, API5, ARHGAP24, ARHGAP39, ARMC2, ASNS, BAG2, CA7, CACNG2, CACTIN, CAMSAP1, CHAC1, CPAMD8, CRY1, CWH43, DCAF12L1, DCUN1D4, DEFB109B, DNAH10, DUX4, EEF1A1, ELP6, EMB, EMILIN2, EPHA6, F11, FAM86B2, FANK1, FRG2, FRG2B, GALR1, GCA, GK5, GOLGA7, GPATCH1, GPR65, GZMB, HBB, HENMT1, IBA57, IL17D, KCNK9, KIAA0825, KIAA1586, KRI1, KYAT3, LAP3, LCA5, LCN8, LIN7C, LNPK, LRPAP1, LSM4, LUC7L2, MAN2C1, MED4, MMEL1, MRS2, NFKB2, NKAIN1, NSFL1C, OPA3, OR4C46, PABPC3, PCBD2, PCBP3, PHPT1, PIEZO1, PLEC, POLR3B, POTEA, PRDM1, PRMT6, PROS1, PTPN6, QPCTL, RCOR3, RGPD2, RITA1, RNFT1, RPEL1, RPS6KA2, RUMY3, RUNX1, SCAF11, SCCPDH, SERF2, SERPINB5, SFXN5, SHKBP1, SLC17A7, SLC25A16, SLC33A2, SPRY3, SYNJ2, TBC1D5, THAP1, THUMPD3, TMBIM4, TMEM242, TMEM39B, TRAF3IP3, TSPAN4, TTC33, TTC34, UFL1, UNK, UTRN, VPS29, ZNF292, ZNF529, ZNF565, ZSCAN5A

Column: bcd-24-0327_supplementary_table_3_suppst3.xlsx-RUNX1B_rep1-Nearest_Ensembl
Genes (694): ABCB9, ABCC1, ABCD2, ABHD2, ABI1, ABR, ACP3, ACSL1, ACTL6A, ADAMTS17, ADAMTS8, ADAR, AGPAT4, AGPS, AGTPBP1, AIDA, AKAP13, AKAP8L, AKNA, ALDH2, ALOX5, ALOX5AP, ALPK3, ALX1, AMBRA1, ANK2, ANKFY1, ANKRD11, ANTXR2, ANXA11, ANXA13, ANXA4, ANXA5, AP3D1, APBA2, ARHGAP1, ARHGAP12, ARHGAP39, ARHGEF18, ARID3B, ARID5A, ARMC2, ARSB, ASNS, ATG13, ATG9A, ATM, ATP2B4, ATXN1, ATXN2L, AXIN1, AZIN2, BARHL1, BBS10, BCAN, BCAS3, BCL3, BLVRB, BPI, BRD1, BRD2, BTBD7, BZW1, C10orf105, C17orf67, C17orf78, C1orf115, C1orf53, C5AR1, CAB39, CABLES1, CACNB4, CACTIN, CALHM3, CAMK1, CAMKV, CAMSAP1, CAND1, CBFA2T3, CCDC152, CCDC97, CCL17, CCL25, CCL3, CCN2, CCND3, CCNG2, CCPG1, CCR2, CCSER2, CCT8, CD1C, CD200R1L, CD34, CD46, CD48, CD55, CD72, CD86, CDC42EP3, CDC42EP4, CDH23, CDH26, CDK19, CDK5RAP3, CDKAL1, CDR2, CELF2, CENPS-CORT, CEP162, CEP170, CFAP92, CFH, CGGBP1, CHD7, CHP2, CHRNA1, CHST13, CLCN3, CLDND2, CLNS1A, CNIH3, COL2A1, COL5A1, COL8A1, COQ2, CPA5, CPAMD8, CPNE5, CPPED1, CPQ, CRB2, CREB3L2, CRHBP, CRTAM, CRY1, CSK, CSMD3, CSNK2A3, CUEDC1, CUL4A, CWH43, CXCR4, CYBC1, CYP26C1, CYP51A1, DAP, DBN1, DCAKD, DCLRE1C, DCP1B, DDA1, DEFB115, DGKZ, DHFR, DHRS12, DIPK2A, DMAC1, DMRT1, DNAJB12, DNAJC5B, DNAJC6, DOK2, DPEP2, DPF1, DPYSL2, DRC10, DRC8, DTX1, DUSP16, DUSP22, DUX4, DYNC1H1, DYNC1LI2, DYRK1B, ECE1, EDIL3, EEF1A1, EFHB, EGFLAM, EGR3, EHBP1, EHD3, ELF1, ELK3, ELMO1, ELOVL5, EMB, ENDOU, EPHA6, ERBB4, ERBIN, ERICH1, ESD, EVA1A, FAM86B2, FAM8A1, FARS2, FASLG, FBRSL1, FBXO25, FBXW8, FCER2, FCGR3A, FCRL4, FCRL5, FDFT1, FDX1, FGL1, FILIP1L, FLNA, FLRT1, FRG2, FRG2B, FRMD4A, FRMD4B, FRMD5, FURIN, FUS, FXR1, FZD5, GAL3ST2, GALNT9, GAS7, GATA6, GBE1, GFPT1, GFPT2, GGNBP2, GHITM, GIN1, GLIPR1, GLRX, GLT1D1, GNG2, GOLGA8B, GPER1, GPR171, GPR18, GPR26, GPT2, GRAMD4, GRIP2, GRN, GSE1, GTSF1L, GUCA2A, GYPC, H6PD, HBB, HBD, HELLS, HIF1AN, HIVEP3, HLA-E, HLX, HMHB1, HS3ST2, HSH2D, HSPA4L, HSPA9, HSPH1, ICA1, ID4, IFNGR1, IFT140, IGF1, IL19, IL1A, IL2RA, IL4R, IMPA1, INO80D, INPP5A, INSIG1, INSR, INSYN2B, INTS3, IP6K3, IQSEC1, IRF1, ITPKA, ITPRIPL1, IWS1, JAK2, KAZN, KCNF1, KCNU1, KCNV2, KCTD12, KDM6B, KDSR, KIAA0825, KIAA0930, KIAA1614, KIF13A, KIFAP3, KLF13, KLRK1, KSR1, LAMTOR2, LAP3, LARP4B, LAT2, LCP2, LDLRAP1, LHFPL2, LIG1, LLPH, LMO1, LMO2, LMTK2, LNPEP, LOC102723475, LPAR1, LRCH4, LRFN5, LRIG3, LRMDA, LRRC17, LRRC8B, LRRCC1, LRRN1, LRTM2, LY6L, LY86, LYL1, LYN, LYSMD4, MADD, MAFF, MAP1LC3B2, MAP2, MAP2K2, MAP3K7CL, MAPK6, MAPK9, MCEMP1, MCF2L2, MCM7, MEOX1, METRNL, METTL22, MFSD2A, MGA, MGAT4B, MGP, MINAR1, MLPH, MMEL1, MMP17, MMP7, MNAT1, MORN3, MPC1, MPG, MPHOSPH10, MPHOSPH9, MPP7, MRPL36, MRPS15, MRPS18A, MRPS26, MS4A6A, MSH2, MSL1, MT3, MTA2, MTHFD2, MTIF3, MTMR9, MTRES1, MXI1, MYBL1, MYCBP2, MYEOV, MYL6B, MYLIP, MYO1F, N4BP2, NADK, NAGA, NAP1L1, NARS2, NCAPG2, NCLN, NCOR2, NDRG1, NEDD4L, NEK3, NEK7, NFE2L1, NFIA, NFKB2, NFKBIL1, NGLY1, NIPA2, NLRP3, NMBR, NMRAL1, NOD1, NOTCH2, NPS, NR1H2, NR2C2, NR5A2, NRDE2, NRP2, NRXN2, NSFL1C, NT5C, NT5DC3, NTM, NTRK2, NUCB2, NUDT4B, NUDT7, NUP210, OAF, ODR4, OGG1, OLFML2B, OPRM1, OR10H2, OR2T1, OSBP2, OSBPL11, OSM, OTULIN, PALLD, PARVG, PBX1, PCBD2, PCBP3, PCM1, PCNX2, PDE8B, PDGFC, PDXK, PDZD8, PGBD2, PHACTR3, PHETA1, PHF8, PHLDA3, PHOX2A, PIK3CG, PIK3R1, PIM1, PIP4P1, PIPOX, PLA2G4A, PLEC, PLEKHG4B, PLOD3, PLP2, PLXDC2, PLXNA1, PLXNC1, PMAIP1, PMM1, POC1A, POTEA, PPIB, PPP1CC, PPP6R2, PPT1, PREX1, PREX2, PRF1, PRKCD, PRKDC, PROS1, PROZ, PRRG1, PSD3, PTEN, PTGER4, PTGES2, PTGIS, PTH2, PTK2, PTK2B, PTPN1, PTPN12, PTPN6, PTPRC, PTPRS, QPCTL, QSOX1, RAB27B, RAB35, RAB3GAP1, RAB7A, RAC2, RAP2A, RAPGEF1, RAPH1, RARA, RASA3, RBM20, RBM24, RCVRN, REEP6, RGL1, RGSL1, RHBDD1, RILPL2, RIN2, RIN3, RMI2, RNASE1, RNASE2, RNASE3, RNF216, RNFT1, RNLS, RNPEPL1, ROCK2, RORA, RPEL1, RPL36AL, RPLP1, RPS6KA1, RPS6KA2, RPS9, RREB1, RSPH1, RSPO1, RSPO2, RUMY3, RUMY4, RUNX1, RUNX2, RUNX3, RXRA, RXRG, SAC3D1, SACK1D, SALL3, SAMHD1, SAR1A, SASH1, SBNO2, SCAMP4, SCARB1, SCGB1C1, SDC2, SDS, SELPLG, SEPHS2, SERF2, SERPINE2, SESN3, SETBP1, SFMBT2, SH3BGRL2, SH3BP5L, SH3GL2, SIKE1, SIPA1L2, SIRPB1, SLC14A1, SLC22A14, SLC26A5, SLC31A2, SLC35D3, SLC37A2, SLC38A1, SLC39A11, SLC39A14, SLC45A4, SLC4A2, SLC4A4, SLC51A, SLIT1, SLIT2, SMAD3, SMAD4, SMIM3, SMOX, SMURF2, SNAPC3, SNRNP70, SNRPA, SNRPN, SNTB1, SNX16, SOCS3, SOD3, SORL1, SPAG4, SPINK2, SPNS3, SPRED2, SPRY2, SPRY3, SRGN, STAG1, STARD8, STAT3, STC2, STK32C, SYNE2, SYPL1, SYT1, SYT15, SYT2, TACC1, TAF1B, TAF6L, TASP1, TBC1D23, TBC1D5, TBC1D9, TCF3, TCTN1, TDRD12, TFAP2A, TGM2, THUMPD3, TIAL1, TJP2, TLE2, TLE3, TLR5, TMBIM4, TMCC2, TMEM132B, TMEM158, TMEM170B, TMEM191C, TMEM45A, TMPRSS9, TMX4, TNC, TNFRSF10D, TNFRSF21, TNFSF11, TNFSF14, TNKS2, TNXB, TOP3B, TOX, TRAF1, TRAF3IP2, TRAK1, TREH, TRIM8, TSPAN16, TSPAN9, TTC28, TTC34, TTC39C, TTF1, TUBB2A, TXNDC12, UBAC2, UBE2J1, UBE2S, UBR7, UBXN7, UCK2, ULK4, UNC93A, UQCC2, VLDLR, VPS25, WDR25, WEE1, WT1, XIRP1, XPNPEP1, XRRA1, YES1, YTHDF3, ZBTB7A, ZC3HAV1, ZDHHC11, ZDHHC22, ZFR, ZNF181, ZNF22, ZNF395, ZNF397, ZNF595, ZNF608, ZNF627, ZNF648, ZNF696, ZNF77, ZNF821, ZSCAN5A, ZW10

Column: bcd-24-0327_supplementary_table_3_suppst3.xlsx-RUNX1B_rep1-Gene_Name
Genes (699): ABCB9, ABCC1, ABCD2, ABHD2, ABI1, ABR, ACP3, ACSL1, ACTL6A, ADAMTS17, ADAMTS8, ADAR, AGPAT4, AGPS, AGTPBP1, AIDA, AKAP13, AKAP8L, AKNA, ALDH2, ALOX5, ALOX5AP, ALPK3, ALX1, AMBRA1, ANK2, ANKFY1, ANKRD11, ANTXR2, ANXA11, ANXA13, ANXA4, ANXA5, AP3D1, APBA2, ARHGAP1, ARHGAP12, ARHGAP39, ARHGEF18, ARID3B, ARID5A, ARMC2, ARSB, ASNS, ASPRV1, ATG13, ATG9A, ATM, ATP2B4, ATXN1, ATXN2L, AXIN1, AZIN2, BARHL1, BBS10, BCAN, BCAS3, BCL3, BLVRB, BPI, BRD1, BRD2, BTBD7, BZW1, C10orf105, C17orf67, C17orf78, C1orf115, C1orf53, C5AR1, CAB39, CABLES1, CACNB4, CACTIN, CALHM3, CAMK1, CAMKV, CAMSAP1, CAND1, CBFA2T3, CCDC152, CCDC97, CCL17, CCL25, CCL3, CCL3L1, CCN2, CCND3, CCNG2, CCPG1, CCR2, CCSER2, CCT8, CD1C, CD200R1L, CD34, CD46, CD48, CD55, CD72, CD86, CDC42EP3, CDC42EP4, CDH23, CDH26, CDK19, CDK5RAP3, CDKAL1, CDR2, CELF2, CENPS-CORT, CEP162, CEP170, CFAP92, CFH, CGGBP1, CHD7, CHP2, CHRNA1, CHST13, CLCN3, CLDND2, CLNS1A, CNIH3, COL2A1, COL5A1, COL8A1, COQ2, CPA5, CPAMD8, CPNE5, CPPED1, CPQ, CRB2, CREB3L2, CRHBP, CRTAM, CRY1, CSK, CSMD3, CSNK2A3, CUEDC1, CUL4A, CWH43, CXCR4, CYBC1, CYP26C1, CYP51A1, DAP, DBN1, DCAKD, DCLRE1C, DCP1B, DDA1, DEFB115, DGKZ, DHFR, DHRS12, DIPK2A, DMAC1, DMRT1, DNAJB12, DNAJC5B, DNAJC6, DOK2, DPEP2, DPF1, DPYSL2, DRC10, DRC8, DTX1, DUSP16, DUSP22, DUX4, DYNC1H1, DYNC1LI2, DYRK1B, ECE1, EDIL3, EEF1A1, EFHB, EGFLAM, EGR3, EHBP1, EHD3, ELF1, ELK3, ELMO1, ELOVL5, EMB, ENDOU, EPHA6, ERBB4, ERBIN, ERICH1, ESD, EVA1A, FAM174C, FAM86B2, FAM8A1, FARS2, FASLG, FBRSL1, FBXO25, FBXW8, FCER2, FCGR3A, FCRL4, FCRL5, FDFT1, FDX1, FGL1, FILIP1L, FLNA, FLRT1, FRG2, FRG2B, FRMD4A, FRMD4B, FRMD5, FURIN, FUS, FXR1, FZD5, GAL3ST2, GALNT9, GAS7, GATA6, GBE1, GFPT1, GFPT2, GGNBP2, GHITM, GIN1, GLIPR1, GLRX, GLT1D1, GNG2, GOLGA8B, GPER1, GPR171, GPR18, GPR26, GPT2, GRAMD4, GRIP2, GRN, GSE1, GTSF1L, GUCA2A, GYPC, H6PD, HBB, HBD, HELLS, HIF1AN, HIVEP3, HLA-E, HLX, HMHB1, HS3ST2, HSH2D, HSPA4L, HSPA9, HSPH1, ICA1, ID4, IFNGR1, IFT140, IGF1, IL19, IL1A, IL2RA, IL4R, IMPA1, INO80D, INPP5A, INSIG1, INSR, INSYN2B, INTS3, IP6K3, IQSEC1, IRF1, ITPKA, ITPRIPL1, IWS1, JAK2, KAZN, KCNF1, KCNU1, KCNV2, KCTD12, KDM6B, KDSR, KIAA0825, KIAA0930, KIAA1614, KIF13A, KIFAP3, KLF13, KLRK1, KSR1, LAMTOR2, LAP3, LARP4B, LAT2, LCP2, LDLRAP1, LHFPL2, LIG1, LLPH, LMO1, LMO2, LMTK2, LNPEP, LOC102723475, LPAR1, LRCH4, LRFN5, LRIG3, LRMDA, LRRC17, LRRC8B, LRRCC1, LRRN1, LRTM2, LY6L, LY86, LYL1, LYN, LYSMD4, MADD, MAFF, MAP1LC3B2, MAP2, MAP2K2, MAP3K7CL, MAPK6, MAPK9, MCEMP1, MCF2L2, MCM7, MEOX1, METRNL, METTL22, MFSD2A, MGA, MGAT4B, MGP, MINAR1, MLPH, MMEL1, MMP17, MMP7, MNAT1, MORN3, MPC1, MPG, MPHOSPH10, MPHOSPH9, MPP7, MRPL36, MRPS15, MRPS18A, MRPS26, MS4A6A, MSH2, MSL1, MT3, MTA2, MTHFD2, MTIF3, MTMR9, MTRES1, MXI1, MYBL1, MYCBP2, MYEOV, MYL6B, MYLIP, MYO1F, N4BP2, NADK, NAGA, NAP1L1, NARS2, NCAPG2, NCLN, NCOR2, NDRG1, NEDD4L, NEK3, NEK7, NFE2L1, NFIA, NFKB2, NFKBIL1, NGLY1, NIPA2, NLRP3, NMBR, NMRAL1, NOD1, NOTCH2, NPS, NR1H2, NR2C2, NR5A2, NRDE2, NRP2, NRXN2, NSFL1C, NT5C, NT5DC3, NTM, NTRK2, NUCB2, NUDT4B, NUDT7, NUP210, OAF, ODR4, OGG1, OLFML2B, OPRM1, OR10H2, OR2T1, OSBP2, OSBPL11, OSM, OTULIN, PALLD, PARVG, PBX1, PCBD2, PCBP3, PCM1, PCNX2, PDE8B, PDGFC, PDXK, PDZD8, PGBD2, PHACTR3, PHETA1, PHF8, PHLDA3, PHOX2A, PIK3CG, PIK3R1, PIM1, PIP4P1, PIPOX, PLA2G4A, PLEC, PLEKHG4B, PLOD3, PLP2, PLXDC2, PLXNA1, PLXNC1, PMAIP1, PMM1, POC1A, POTEA, PPIB, PPP1CC, PPP6R2, PPT1, PREX1, PREX2, PRF1, PRKCD, PRKDC, PROS1, PROZ, PRRG1, PSD3, PTEN, PTGER4, PTGES2, PTGIS, PTH2, PTK2, PTK2B, PTPN1, PTPN12, PTPN6, PTPRC, PTPRS, QPCTL, QSOX1, RAB27B, RAB35, RAB3GAP1, RAB7A, RAC2, RAP2A, RAPGEF1, RAPH1, RARA, RASA3, RBM20, RBM24, RCVRN, REEP6, RGL1, RGSL1, RHBDD1, RILPL2, RIN2, RIN3, RMI2, RNASE1, RNASE2, RNASE3, RNF216, RNFT1, RNLS, RNPEPL1, ROCK2, RORA, RPEL1, RPL36AL, RPLP1, RPS6KA1, RPS6KA2, RPS9, RREB1, RSPH1, RSPO1, RSPO2, RUMY3, RUMY4, RUNX1, RUNX2, RUNX3, RXRA, RXRG, SAC3D1, SACK1D, SALL3, SAMHD1, SAR1A, SASH1, SBNO2, SCAMP4, SCARB1, SCGB1C1, SDC2, SDS, SELPLG, SEPHS2, SERF2, SERPINE2, SESN3, SETBP1, SFMBT2, SH3BGRL2, SH3BP5L, SH3GL2, SIKE1, SIPA1L2, SIRPB1, SLC14A1, SLC22A14, SLC26A5, SLC31A2, SLC35D3, SLC37A2, SLC38A1, SLC39A11, SLC39A14, SLC45A4, SLC4A2, SLC4A4, SLC51A, SLIT1, SLIT2, SMAD3, SMAD4, SMIM3, SMIM40, SMOX, SMURF2, SNAPC3, SNRNP70, SNRPA, SNRPN, SNTB1, SNX16, SOCS3, SOD3, SORL1, SPAG4, SPINK2, SPNS3, SPRED2, SPRY2, SPRY3, SRGN, STAG1, STARD8, STAT3, STC2, STK32C, SYNE2, SYPL1, SYT1, SYT15, SYT2, TACC1, TAF1B, TAF6L, TARP, TASP1, TBC1D23, TBC1D5, TBC1D9, TCF3, TCTN1, TDRD12, TFAP2A, TGM2, THUMPD3, TIAL1, TJP2, TLE2, TLE3, TLR5, TMBIM4, TMCC2, TMEM132B, TMEM158, TMEM170B, TMEM191C, TMEM45A, TMPRSS9, TMX4, TNC, TNFRSF10D, TNFRSF21, TNFSF11, TNFSF14, TNKS2, TNXB, TOP3B, TOX, TRAF1, TRAF3IP2, TRAK1, TREH, TRIM8, TSPAN16, TSPAN9, TTC28, TTC34, TTC39C, TTF1, TUBB2A, TXNDC12, UBAC2, UBE2J1, UBE2S, UBR7, UBXN7, UCK2, ULK4, UNC93A, UQCC2, VLDLR, VPS25, WDR25, WEE1, WT1, XIRP1, XPNPEP1, XRRA1, YES1, YTHDF3, ZBTB7A, ZC3HAV1, ZDHHC11, ZDHHC22, ZFR, ZNF181, ZNF22, ZNF395, ZNF397, ZNF595, ZNF608, ZNF627, ZNF648, ZNF696, ZNF77, ZNF821, ZSCAN5A, ZW10
